Paper: PMC8447682
Gene lists read by software from the paper's tables and supplementary files (Rummagene). Names were converted to human gene symbols, whatever the organism studied; row order is not kept.

Column: 12885_2021_8769_MOESM2_ESM.docx-0-Select
Caption: Additional file 2: Supplementary Table S2. Positively Correlated Significant Genes
Genes (6): S100A10 S100A2 S100A6 S100A16 S100A14 S100A4
